Gene lists read by software from the paper's tables and supplementary files (Rummagene). Names were converted to human gene symbols, whatever the organism studied; row order is not kept.

Genes (6): STAT3, STAT4, STAT5B, STAT2, STAT5A, STAT1
Column: oncotarget-08-36279.nxml--Unnamed_0
Caption: As mentioned before, 7 STAT factors were identified in mammalian cells. In Figure **1**  The significant changes of STATs expression in transcription level between different types of BC and breast tissues (ONCOMINE database)STAT1STAT2STAT3STAT4STAT5ASTAT5B

Paper: PMC5482654
